Gene lists read by software from the paper's tables and supplementary files (Rummagene). Names were converted to human gene symbols, whatever the organism studied; row order is not kept.

Genes (5): CYP3A4, CYP2C19, CYP2C9, CYP2D6, CYP1A2
Column: 43440_2020_Article_102.nxml--CYPs_isoenzymes
Caption: inhibited the activity of CYP3A4 via a noncompetitive mechanism, CYP2D6 via a competitive mechanism, CYP**1**  The ability of iloperidone and lurasidone to inhibit CYP1A2, CYP2C9, CYP2C19, CYP2D6 and CYP3A4 activities in vitro in human liver microsomes and human cDNA-expressed CYP enzymes (supersomes)IloperidoneLiver microsomesCYP1A2CYP2C9CYP2C19CYP2D6CYP3A4

Paper: PMC7704495
